Paper: PMC6635366 (part 3 of 3)
Source: Rummagene, which extracts columns of genes from supplementary tables. Genes are given as human symbols even where the study used another organism, and not in the table's order.

Column: 41467_2019_10902_MOESM12_ESM.xlsx-Sheet1-Unnamed_156
Caption: genes affected ranged from 2381 to 8420 (mean 4600; Fig. 1a and Supplementary Fig. **9**)  Supplementary Data 9
Genes (5): MED4, MSANTD2, PIAS3, SLC52A1, USP19

Column: 41467_2019_10902_MOESM12_ESM.xlsx-Sheet1-Unnamed_157
Caption: genes affected ranged from 2381 to 8420 (mean 4600; Fig. 1a and Supplementary Fig. **9**)  Supplementary Data 9
Genes (5): ALG9, DNAJC15, SLC38A3, VAV3, WRAP53

Column: 41467_2019_10902_MOESM12_ESM.xlsx-Sheet1-Unnamed_158
Caption: genes affected ranged from 2381 to 8420 (mean 4600; Fig. 1a and Supplementary Fig. **9**)  Supplementary Data 9
Genes (5): ALG5, CLMP, CYB561D2, LAMTOR5, MRM3

Column: 41467_2019_10902_MOESM12_ESM.xlsx-Sheet1-Unnamed_159
Caption: genes affected ranged from 2381 to 8420 (mean 4600; Fig. 1a and Supplementary Fig. **9**)  Supplementary Data 9
Genes (5): IFI44, NHERF4, TMEM115, VPS36, VPS53

Column: 41467_2019_10902_MOESM12_ESM.xlsx-Sheet1-Unnamed_160
Caption: genes affected ranged from 2381 to 8420 (mean 4600; Fig. 1a and Supplementary Fig. **9**)  Supplementary Data 9
Genes (6): ARPC4-TTLL3, JHY, NCBP3, POLR1D, POLR3C, RPP14

Column: 41467_2019_10902_MOESM12_ESM.xlsx-Sheet1-Unnamed_161
Caption: genes affected ranged from 2381 to 8420 (mean 4600; Fig. 1a and Supplementary Fig. **9**)  Supplementary Data 9
Genes (5): CCDC15, FAM107A, PHF11, TSR1, TXNIP

Column: 41467_2019_10902_MOESM12_ESM.xlsx-Sheet1-Unnamed_162
Caption: genes affected ranged from 2381 to 8420 (mean 4600; Fig. 1a and Supplementary Fig. **9**)  Supplementary Data 9
Genes (5): AP4B1, DHX33, PDGFD, POMP, WDR6

Column: 41467_2019_10902_MOESM12_ESM.xlsx-Sheet1-Unnamed_163
Caption: genes affected ranged from 2381 to 8420 (mean 4600; Fig. 1a and Supplementary Fig. **9**)  Supplementary Data 9
Genes (5): ADPRM, PHTF1, RASSF1, TMPRSS5, UFM1

Column: 41467_2019_10902_MOESM12_ESM.xlsx-Sheet1-Unnamed_164
Caption: genes affected ranged from 2381 to 8420 (mean 4600; Fig. 1a and Supplementary Fig. **9**)  Supplementary Data 9
Genes (5): AHCYL1, ATP8A2, NISCH, PLSCR3, PUS3

Column: 41467_2019_10902_MOESM12_ESM.xlsx-Sheet1-Unnamed_165
Caption: genes affected ranged from 2381 to 8420 (mean 4600; Fig. 1a and Supplementary Fig. **9**)  Supplementary Data 9
Genes (5): MFRP, NDFIP2, NLGN2, TREX1, WDR3

Column: 41467_2019_10902_MOESM12_ESM.xlsx-Sheet1-Unnamed_166
Caption: genes affected ranged from 2381 to 8420 (mean 4600; Fig. 1a and Supplementary Fig. **9**)  Supplementary Data 9
Genes (5): BCO2, BIVM, MTMR11, SCN11A, ZBTB4

Column: 41467_2019_10902_MOESM12_ESM.xlsx-Sheet1-Unnamed_167
Caption: genes affected ranged from 2381 to 8420 (mean 4600; Fig. 1a and Supplementary Fig. **9**)  Supplementary Data 9
Genes (5): CXCL16, MAN1A2, SOHLH2, TMPRSS13, TUSC2

Column: 41467_2019_10902_MOESM12_ESM.xlsx-Sheet1-Unnamed_168
Caption: genes affected ranged from 2381 to 8420 (mean 4600; Fig. 1a and Supplementary Fig. **9**)  Supplementary Data 9
Genes (5): DCUN1D5, IFI44L, SLC9D1, TRAPPC1, TWF2

Column: 41467_2019_10902_MOESM12_ESM.xlsx-Sheet1-Unnamed_169
Caption: genes affected ranged from 2381 to 8420 (mean 4600; Fig. 1a and Supplementary Fig. **9**)  Supplementary Data 9
Genes (5): ALOXE3, DNAJB4, ENOX1, MSANTD4, TRAK1

Column: 41467_2019_10902_MOESM12_ESM.xlsx-Sheet1-Unnamed_170
Caption: genes affected ranged from 2381 to 8420 (mean 4600; Fig. 1a and Supplementary Fig. **9**)  Supplementary Data 9
Genes (5): ADAM30, ARGLU1, DHX30, ELAC2, KIRREL3

Column: 41467_2019_10902_MOESM12_ESM.xlsx-Sheet1-Unnamed_171
Caption: genes affected ranged from 2381 to 8420 (mean 4600; Fig. 1a and Supplementary Fig. **9**)  Supplementary Data 9
Genes (5): BUD13, CD160, DCUN1D2, SACM1L, SRR

Column: 41467_2019_10902_MOESM12_ESM.xlsx-Sheet1-Unnamed_172
Caption: genes affected ranged from 2381 to 8420 (mean 4600; Fig. 1a and Supplementary Fig. **9**)  Supplementary Data 9
Genes (5): GLMN, NXN, RCBTB1, SCAP, TMEM25

Column: 41467_2019_10902_MOESM12_ESM.xlsx-Sheet1-Unnamed_174
Caption: genes affected ranged from 2381 to 8420 (mean 4600; Fig. 1a and Supplementary Fig. **9**)  Supplementary Data 9
Genes (5): DDX20, EXOSC7, FYRD1, GPALPP1, MIS12

Column: 41467_2019_10902_MOESM12_ESM.xlsx-Sheet1-Unnamed_175
Caption: genes affected ranged from 2381 to 8420 (mean 4600; Fig. 1a and Supplementary Fig. **9**)  Supplementary Data 9
Genes (5): CLCA4, METTL16, PDZRN3, SUPT20H, UBASH3B

Column: 41467_2019_10902_MOESM12_ESM.xlsx-Sheet1-Unnamed_176
Caption: genes affected ranged from 2381 to 8420 (mean 4600; Fig. 1a and Supplementary Fig. **9**)  Supplementary Data 9
Genes (5): ANKRD10, CLASP2, DIXDC1, MTF2, PHF23

Column: 41467_2019_10902_MOESM12_ESM.xlsx-Sheet1-Unnamed_177
Caption: genes affected ranged from 2381 to 8420 (mean 4600; Fig. 1a and Supplementary Fig. **9**)  Supplementary Data 9
Genes (5): NTNG1, RAB20, RAD54L2, TLCD3A, ZC3H12C

Column: 41467_2019_10902_MOESM12_ESM.xlsx-Sheet1-Unnamed_178
Caption: genes affected ranged from 2381 to 8420 (mean 4600; Fig. 1a and Supplementary Fig. **9**)  Supplementary Data 9
Genes (5): CTC1, ESAM, FRMD4B, NAXD, WDR47

Column: 41467_2019_10902_MOESM12_ESM.xlsx-Sheet1-Unnamed_179
Caption: genes affected ranged from 2381 to 8420 (mean 4600; Fig. 1a and Supplementary Fig. **9**)  Supplementary Data 9
Genes (5): ALKBH8, NDEL1, STAB1, UGGT2, USP33

Column: 41467_2019_10902_MOESM12_ESM.xlsx-Sheet1-Unnamed_180
Caption: genes affected ranged from 2381 to 8420 (mean 4600; Fig. 1a and Supplementary Fig. **9**)  Supplementary Data 9
Genes (5): CLCC1, FDXACB1, GPD1L, PCID2, PITPNM3

Column: 41467_2019_10902_MOESM12_ESM.xlsx-Sheet1-Unnamed_181
Caption: genes affected ranged from 2381 to 8420 (mean 4600; Fig. 1a and Supplementary Fig. **9**)  Supplementary Data 9
Genes (5): C11orf52, EMC6, NBEAL2, SLC35D1, THSD1

Column: 41467_2019_10902_MOESM12_ESM.xlsx-Sheet1-Unnamed_182
Caption: genes affected ranged from 2381 to 8420 (mean 4600; Fig. 1a and Supplementary Fig. **9**)  Supplementary Data 9
Genes (5): ADGRL2, CYSLTR2, RILP, TASOR, TIRAP

Column: 41467_2019_10902_MOESM12_ESM.xlsx-Sheet1-Unnamed_183
Caption: genes affected ranged from 2381 to 8420 (mean 4600; Fig. 1a and Supplementary Fig. **9**)  Supplementary Data 9
Genes (5): BTBD8, CARD16, KLHL18, SPRYD7, TEKT1

Column: 41467_2019_10902_MOESM12_ESM.xlsx-Sheet1-Unnamed_184
Caption: genes affected ranged from 2381 to 8420 (mean 4600; Fig. 1a and Supplementary Fig. **9**)  Supplementary Data 9
Genes (5): C1QTNF5, COG6, HASPIN, LARS2, SLC35A3

Column: 41467_2019_10902_MOESM12_ESM.xlsx-Sheet1-Unnamed_185
Caption: genes affected ranged from 2381 to 8420 (mean 4600; Fig. 1a and Supplementary Fig. **9**)  Supplementary Data 9
Genes (5): KLHL1, LRRC8B, RYBP, TMEM123, ZMYND15

Column: 41467_2019_10902_MOESM12_ESM.xlsx-Sheet1-Unnamed_187
Caption: genes affected ranged from 2381 to 8420 (mean 4600; Fig. 1a and Supplementary Fig. **9**)  Supplementary Data 9
Genes (5): APOA5, DDAH1, FBXL2, PCDH20, RPAIN

Column: 41467_2019_10902_MOESM12_ESM.xlsx-Sheet1-Unnamed_188
Caption: genes affected ranged from 2381 to 8420 (mean 4600; Fig. 1a and Supplementary Fig. **9**)  Supplementary Data 9
Genes (5): ABHD14A, NBPF14, POU2AF3, TMEM107, UPF3A

Column: 41467_2019_10902_MOESM12_ESM.xlsx-Sheet1-Unnamed_189
Caption: genes affected ranged from 2381 to 8420 (mean 4600; Fig. 1a and Supplementary Fig. **9**)  Supplementary Data 9
Genes (5): NAA38, PIH1D2, POC1A, POGLUT2, RWDD3

Column: 41467_2019_10902_MOESM12_ESM.xlsx-Sheet1-Unnamed_190
Caption: genes affected ranged from 2381 to 8420 (mean 4600; Fig. 1a and Supplementary Fig. **9**)  Supplementary Data 9
Genes (5): CARS2, CNOT10, NEURL4, NXPE1, ZZZ3

Column: 41467_2019_10902_MOESM12_ESM.xlsx-Sheet1-Unnamed_191
Caption: genes affected ranged from 2381 to 8420 (mean 4600; Fig. 1a and Supplementary Fig. **9**)  Supplementary Data 9
Genes (5): NXPE2, OBI1, SERBP1, TMEM158, ZNF594

Column: 41467_2019_10902_MOESM12_ESM.xlsx-Sheet1-Unnamed_192
Caption: genes affected ranged from 2381 to 8420 (mean 4600; Fig. 1a and Supplementary Fig. **9**)  Supplementary Data 9
Genes (5): HES7, JAML, NAA16, NDUFAF3, PTPN22

Column: 41467_2019_10902_MOESM12_ESM.xlsx-Sheet1-Unnamed_193
Caption: genes affected ranged from 2381 to 8420 (mean 4600; Fig. 1a and Supplementary Fig. **9**)  Supplementary Data 9
Genes (5): KBTBD3, MYRIP, PHGDH, RNASEH2B, SPATA22

Column: 41467_2019_10902_MOESM12_ESM.xlsx-Sheet1-Unnamed_198
Caption: genes affected ranged from 2381 to 8420 (mean 4600; Fig. 1a and Supplementary Fig. **9**)  Supplementary Data 9
Genes (5): CHIA, MYOCD, PATE1, PROSER1, SUSD5

Column: 41467_2019_10902_MOESM12_ESM.xlsx-Sheet1-Unnamed_201
Caption: genes affected ranged from 2381 to 8420 (mean 4600; Fig. 1a and Supplementary Fig. **9**)  Supplementary Data 9
Genes (5): CAB39L, GNL3, HYLS1, SAT2, SLC25A24

Column: 41467_2019_10902_MOESM12_ESM.xlsx-Sheet1-Unnamed_202
Caption: genes affected ranged from 2381 to 8420 (mean 4600; Fig. 1a and Supplementary Fig. **9**)  Supplementary Data 9
Genes (5): DIAPH3, DNTTIP2, FOXP1, SMYD4, TMEM218

Column: 41467_2019_10902_MOESM12_ESM.xlsx-Sheet1-Unnamed_203
Caption: genes affected ranged from 2381 to 8420 (mean 4600; Fig. 1a and Supplementary Fig. **9**)  Supplementary Data 9
Genes (5): CCDC70, CNTROB, RBMS3, SLC37A2, TMED5

Column: 41467_2019_10902_MOESM12_ESM.xlsx-Sheet1-Unnamed_205
Caption: genes affected ranged from 2381 to 8420 (mean 4600; Fig. 1a and Supplementary Fig. **9**)  Supplementary Data 9
Genes (5): CYB5D1, OR8G5, SETD2, SETDB2, TNNI3K

Column: 41467_2019_10902_MOESM12_ESM.xlsx-Sheet1-Unnamed_206
Caption: genes affected ranged from 2381 to 8420 (mean 4600; Fig. 1a and Supplementary Fig. **9**)  Supplementary Data 9
Genes (5): KATNAL1, OR10G8, OVCA2, PRSS50, SH3GLB1

Column: 41467_2019_10902_MOESM12_ESM.xlsx-Sheet1-Unnamed_207
Caption: genes affected ranged from 2381 to 8420 (mean 4600; Fig. 1a and Supplementary Fig. **9**)  Supplementary Data 9
Genes (5): HAO2, KBTBD7, OR10G9, RBM15B, USP43

Column: 41467_2019_10902_MOESM12_ESM.xlsx-Sheet1-Unnamed_208
Caption: genes affected ranged from 2381 to 8420 (mean 4600; Fig. 1a and Supplementary Fig. **9**)  Supplementary Data 9
Genes (5): ACP6, GMPPB, KRABD2, OR10S1, SLITRK6

Column: 41467_2019_10902_MOESM12_ESM.xlsx-Sheet1-Unnamed_209
Caption: genes affected ranged from 2381 to 8420 (mean 4600; Fig. 1a and Supplementary Fig. **9**)  Supplementary Data 9
Genes (5): ARHGEF3, EBPL, OR6T1, SLC43A2, SNX7

Column: 41467_2019_10902_MOESM12_ESM.xlsx-Sheet1-Unnamed_210
Caption: genes affected ranged from 2381 to 8420 (mean 4600; Fig. 1a and Supplementary Fig. **9**)  Supplementary Data 9
Genes (5): CYB5D2, GPHRB, OR4D5, TMTC4, VILL

Column: 41467_2019_10902_MOESM12_ESM.xlsx-Sheet1-Unnamed_211
Caption: genes affected ranged from 2381 to 8420 (mean 4600; Fig. 1a and Supplementary Fig. **9**)  Supplementary Data 9
Genes (5): ABHD5, BACC1, MEDAG, TBCEL, TRIM33

Column: 41467_2019_10902_MOESM12_ESM.xlsx-Sheet1-Unnamed_212
Caption: genes affected ranged from 2381 to 8420 (mean 4600; Fig. 1a and Supplementary Fig. **9**)  Supplementary Data 9
Genes (5): ABHD13, DPH5, DYNC1LI1, TLCD5, ZFP3

Column: 41467_2019_10902_MOESM12_ESM.xlsx-Sheet1-Unnamed_213
Caption: genes affected ranged from 2381 to 8420 (mean 4600; Fig. 1a and Supplementary Fig. **9**)  Supplementary Data 9
Genes (5): C3orf18, GGT6, GPR88, HEPACAM, ZIC5

Column: 41467_2019_10902_MOESM12_ESM.xlsx-Sheet1-Unnamed_214
Caption: genes affected ranged from 2381 to 8420 (mean 4600; Fig. 1a and Supplementary Fig. **9**)  Supplementary Data 9
Genes (5): GGACT, OAF, SPNS2, SS18L2, TRMT13

Column: 41467_2019_10902_MOESM12_ESM.xlsx-Sheet1-Unnamed_215
Caption: genes affected ranged from 2381 to 8420 (mean 4600; Fig. 1a and Supplementary Fig. **9**)  Supplementary Data 9
Genes (5): ANKK1, KBTBD6, RSBN1, SHISA5, WDR81

Column: 41467_2019_10902_MOESM12_ESM.xlsx-Sheet1-Unnamed_216
Caption: genes affected ranged from 2381 to 8420 (mean 4600; Fig. 1a and Supplementary Fig. **9**)  Supplementary Data 9
Genes (5): DNAH2, RNF214, STARD13, ZDHHC3, ZNHIT6

Column: 41467_2019_10902_MOESM12_ESM.xlsx-Sheet1-Unnamed_218
Caption: genes affected ranged from 2381 to 8420 (mean 4600; Fig. 1a and Supplementary Fig. **9**)  Supplementary Data 9
Genes (5): BCL9L, CDRT15, GIPC2, TEX264, TEX30

Column: 41467_2019_10902_MOESM12_ESM.xlsx-Sheet1-Unnamed_219
Caption: genes affected ranged from 2381 to 8420 (mean 4600; Fig. 1a and Supplementary Fig. **9**)  Supplementary Data 9
Genes (5): CFAP52, EPSTI1, FOXR1, GDAP2, TMA7

Column: 41467_2019_10902_MOESM12_ESM.xlsx-Sheet1-Unnamed_220
Caption: genes affected ranged from 2381 to 8420 (mean 4600; Fig. 1a and Supplementary Fig. **9**)  Supplementary Data 9
Genes (5): ADPRHL1, CCDC42, DRC12, TENT5C, ZNF589

Column: 41467_2019_10902_MOESM12_ESM.xlsx-Sheet1-Unnamed_221
Caption: genes affected ranged from 2381 to 8420 (mean 4600; Fig. 1a and Supplementary Fig. **9**)  Supplementary Data 9
Genes (5): HEMK1, OR8D1, PALMD, PIK3R6, SLITRK1

Column: 41467_2019_10902_MOESM12_ESM.xlsx-Sheet1-Unnamed_222
Caption: genes affected ranged from 2381 to 8420 (mean 4600; Fig. 1a and Supplementary Fig. **9**)  Supplementary Data 9
Genes (5): FNBP1L, IP6K2, KCTD12, ODF4, OR8D2

Column: 41467_2019_10902_MOESM12_ESM.xlsx-Sheet1-Unnamed_223
Caption: genes affected ranged from 2381 to 8420 (mean 4600; Fig. 1a and Supplementary Fig. **9**)  Supplementary Data 9
Genes (5): ARL11, KCTD11, OR8B4, SFMBT1, ST7L

Column: 41467_2019_10902_MOESM12_ESM.xlsx-Sheet1-Unnamed_226
Caption: genes affected ranged from 2381 to 8420 (mean 4600; Fig. 1a and Supplementary Fig. **9**)  Supplementary Data 9
Genes (5): PRMT6, SLC16A11, TEX29, TLR9, TMEM225

Column: 41467_2019_10902_MOESM12_ESM.xlsx-Sheet1-Unnamed_230
Caption: genes affected ranged from 2381 to 8420 (mean 4600; Fig. 1a and Supplementary Fig. **9**)  Supplementary Data 9
Genes (5): IL17RD, PLET1, RNPC3, RXFP2, SLC16A13

Column: 41467_2019_10902_MOESM12_ESM.xlsx-Sheet1-Unnamed_231
Caption: genes affected ranged from 2381 to 8420 (mean 4600; Fig. 1a and Supplementary Fig. **9**)  Supplementary Data 9
Genes (5): BSX, ELP6, LRRC40, SPEM2, TEX26

Column: 41467_2019_10902_MOESM12_ESM.xlsx-Sheet1-Unnamed_232
Caption: genes affected ranged from 2381 to 8420 (mean 4600; Fig. 1a and Supplementary Fig. **9**)  Supplementary Data 9
Genes (5): DEPDC1, OR6X1, SLAIN1, SNRK, SPNS3

Column: 41467_2019_10902_MOESM12_ESM.xlsx-Sheet1-Unnamed_233
Caption: genes affected ranged from 2381 to 8420 (mean 4600; Fig. 1a and Supplementary Fig. **9**)  Supplementary Data 9
Genes (5): LRIF1, OR6M1, PRR20A, QRICH1, TMEM256

Column: 41467_2019_10902_MOESM12_ESM.xlsx-Sheet1-Unnamed_234
Caption: genes affected ranged from 2381 to 8420 (mean 4600; Fig. 1a and Supplementary Fig. **9**)  Supplementary Data 9
Genes (5): BCL6B, CTTNBP2NL, OR10G4, PXK, SPACA7

Column: 41467_2019_10902_MOESM12_ESM.xlsx-Sheet1-Unnamed_242
Caption: genes affected ranged from 2381 to 8420 (mean 4600; Fig. 1a and Supplementary Fig. **9**)  Supplementary Data 9
Genes (5): B3GLCT, ODF2L, PATE2, SHQ1, TMEM102

Column: 41467_2019_10902_MOESM12_ESM.xlsx-Sheet1-Unnamed_243
Caption: genes affected ranged from 2381 to 8420 (mean 4600; Fig. 1a and Supplementary Fig. **9**)  Supplementary Data 9
Genes (5): DGKH, ELAPOR1, PATE4, PBRM1, TRARG1

Column: 41467_2019_10902_MOESM12_ESM.xlsx-Sheet1-Unnamed_251
Caption: genes affected ranged from 2381 to 8420 (mean 4600; Fig. 1a and Supplementary Fig. **9**)  Supplementary Data 9
Genes (5): BLID, DCLRE1B, GLTPD2, SEMA3G, USP12

Column: 41467_2019_10902_MOESM12_ESM.xlsx-Sheet1-Unnamed_253
Caption: genes affected ranged from 2381 to 8420 (mean 4600; Fig. 1a and Supplementary Fig. **9**)  Supplementary Data 9
Genes (5): ADAMTS9, EPS8L3, GSX1, HEPN1, SCIMP

Column: 41467_2019_10902_MOESM12_ESM.xlsx-Sheet1-Unnamed_256
Caption: genes affected ranged from 2381 to 8420 (mean 4600; Fig. 1a and Supplementary Fig. **9**)  Supplementary Data 9
Genes (5): CLDN25, DLEU7, DNAI4, LRTM1, TMEM220

Column: 41467_2019_10902_MOESM12_ESM.xlsx-Sheet1-Unnamed_260
Caption: genes affected ranged from 2381 to 8420 (mean 4600; Fig. 1a and Supplementary Fig. **9**)  Supplementary Data 9
Genes (5): LIAT1, LNX2, PATE3, RPF1, WDR48

Column: 41467_2019_10902_MOESM11_ESM.xlsx-Sheet1-Supplementary_Data_8_GSEA_pathway_enrichment_analysis_for_genes_with_copy_number_gain_in_chromosome_12
Caption: 46 tumors with sufficient quantity and quality. The number of genes affected ranged from 23**8**  Supplementary Data 8
Genes (926): A2M, A2ML1, AAAS, AACS, ABCB9, ABCD2, ABTB3, ACACB, ACAD10, ACADS, ACKR5, ACRBP, ACSM4, ACSS3, ACTR6, ACVR1B, ACVRL1, ADAMTS20, ADCY6, ADIPOR2, AEBP2, AGAP2, AICDA, AKAP3, ALDH1L2, ALDH2, ALG10, ALG10B, ALKBH2, ALX1, AMDHD1, AMHR2, AMIGO2, AMN1, ANAPC5, ANAPC7, ANHX, ANKLE2, ANKRD13A, ANKRD33, ANKRD52, ANKS1B, ANO2, ANO4, ANO6, ANP32D, APAF1, APOBEC1, APOF, APOLD1, APPL2, AQP2, AQP5, AQP6, ARF3, ARHGAP9, ARHGDIB, ARHGEF25, ARID2, ARL1, ARL6IP4, ARPC3, ART4, ASB8, ASCL1, ASCL4, ASIC1, ATF1, ATF7, ATF7IP, ATN1, ATP23, ATP2A2, ATP2B1, ATP5F1B, ATP5MC2, ATP6V0A2, ATXN2, ATXN7L3B, AVIL, AVPR1A, B3GNT4, B4GALNT1, B4GALNT3, BAZ2A, BBS10, BCDIN3D, BCL2L14, BCL7A, BEST3, BHLHE41, BICD1, BICDL1, BIN2, BLOC1S1, BLTP3B, BMAL2, BORCS5, BRAP, BRI3BP, BTG1, C12orf42, C12orf43, C12orf56, C12orf57, C12orf60, C12orf71, C12orf75, C12orf76, C1QL4, C1R, C1RL, C1S, C3AR1, CABP1, CACNA1C, CACNA2D4, CACNB3, CALCOCO1, CAMKK2, CAND1, CAPRIN2, CAPS2, CAPZA3, CBX5, CCDC38, CCDC59, CCDC60, CCDC62, CCDC63, CCDC77, CCDC91, CCDC92, CCER1, CCND2, CCNT1, CCT2, CD163, CD163L1, CD27, CD4, CD63, CD69, CD9, CDCA3, CDK17, CDK2, CDK2AP1, CDK4, CDKN1B, CELA1, CEP290, CERS5, CFAP251, CFAP73, CHD4, CHFR, CHPT1, CHST11, CKAP4, CLEC12A, CLEC12B, CLEC1A, CLEC1B, CLEC2A, CLEC2B, CLEC2D, CLEC4A, CLEC4C, CLEC4D, CLEC4E, CLEC6A, CLEC7A, CLEC9A, CLIP1, CLSTN3, CMKLR1, CNOT2, CNPY2, CNTN1, COL2A1, COPS7A, COPZ1, COQ10A, COQ5, CORO1C, COX14, COX6A1, COXFA4L2, CPM, CPNE8, CPSF6, CRADD, CREBL2, CRY1, CS, CSAD, CSRNP2, CSRP2, CTDSP2, CYP27B1, DAO, DAZAP2, DBX2, DCD, DCN, DCP1B, DCTN2, DDIT3, DDN, DDX11, DDX23, DDX47, DDX51, DDX54, DDX55, DENND5B, DENR, DEPDC4, DERA, DGKA, DHH, DHX37, DIABLO, DIP2B, DNAH10, DNAJC14, DNAJC22, DNM1L, DPPA3, DPY19L2, DRAM1, DRC10, DRC2, DTX1, DTX3, DUSP16, DUSP6, DYNLL1, DYRK2, DYRK4, E2F7, EEA1, EEF1AKMT3, EID3, EIF2B1, EIF4B, ELK3, EMG1, EMP1, ENDOU, ENO2, EP400, EPS8, EPYC, ERBB3, ERC1, ERGIC2, ERP27, ERP29, ESPL1, ESYT1, ETFBKMT, ETV6, FAABTP, FAIM2, FAM186A, FAM186B, FAM216A, FAM222A, FAM234B, FAM90A1, FAR2, FBXL14, FBXO21, FBXW8, FERRY3, FGD4, FGD6, FGF23, FGF6, FGFR1OP2, FICD, FIGNL2, FKBP11, FKBP4, FMNL3, FOXJ2, FOXM1, FOXN4, FRS2, FZD10, GABARAPL1, GALNT4, GALNT6, GALNT8, GALNT9, GAPDH, GARIN6, GAS2L3, GATC, GCN1, GDF11, GDF3, GIT2, GLI1, GLIPR1, GLIPR1L1, GLIPR1L2, GLS2, GLT1D1, GLT8D2, GLTP, GNB3, GNPTAB, GNS, GOLGA3, GPD1, GPN3, GPR162, GPR19, GPR84, GPRC5A, GPRC5D, GRIN2B, GRIP1, GSG1, GTF2H3, GTSF1, GUCY2C, GXYLT1, H1-7, H2AJ, H3-5, H4C16, HAL, HCAR1, HCAR2, HCAR3, HCFC2, HDAC7, HEBP1, HELB, HIGD1C, HIP1R, HMGA2, HNF1A, HNRNPA1, HOXC10, HOXC11, HOXC12, HOXC13, HOXC4, HOXC5, HOXC6, HOXC8, HOXC9, HPD, HRK, HSD17B6, HSP90B1, HSPB8, HVCN1, IAPP, IFFO1, IFNG, IFT81, IGF1, IGFBP6, IKBIP, IKZF4, IL22, IL23A, IL26, IL31, ING4, INHBC, INHBE, INTS13, IPO8, IRAK3, IRAK4, ISCU, ITFG2, ITGA5, ITGA7, ITGB7, ITPR2, KANSL2, KCNA1, KCNA5, KCNA6, KCNC2, KCNH3, KCNMB4, KCTD10, KDM2B, KDM5A, KERA, KICS2, KIF21A, KIF5A, KITLG, KLRB1, KLRC1, KLRC2, KLRC3, KLRC4, KLRC4-KLRK1, KLRD1, KLRF1, KLRF2, KLRG1, KLRK1, KMT5A, KNTC1, KRR1, KRT1, KRT18, KRT2, KRT3, KRT4, KRT5, KRT6A, KRT6B, KRT6C, KRT7, KRT71, KRT72, KRT73, KRT74, KRT75, KRT76, KRT77, KRT78, KRT79, KRT8, KRT80, KRT81, KRT82, KRT83, KRT84, KRT85, KRT86, KSR2, LACRT, LAG3, LALBA, LARP4, LEMD3, LETMD1, LGR5, LHX5, LIMA1, LIN7A, LLPH, LMBR1L, LMO3, LPAR5, LPCAT3, LRIG3, LRP1, LRP6, LRRC10, LRRC23, LRRC43, LRRIQ1, LRRK2, LRTM2, LTA4H, LTBR, LUM, LYLDT1, LYZ, M6PR, MAGOHB, MANSC1, MANSC4, MAP1LC3B2, MAP3K12, MAPKAPK5, MARCHF9, MBD6, MCRS1, MDM2, MED13L, MED21, METAP2, METTL1, MFAP5, MGAT4C, MGP, MGST1, MIP, MLEC, MLF2, MLXIP, MMAB, MMP17, MMP19, MON2, MORN3, MPHOSPH9, MRPL42, MRPL51, MRPS35, MSI1, MSRB3, MTRFR, MVK, MYBPC1, MYF5, MYF6, MYG1, MYL2, MYL6, MYL6B, MYO1A, MYO1H, NAA25, NAB2, NABP2, NACA, NANOG, NANOGNB, NAP1L1, NAV3, NCAPD2, NCKAP1L, NCKAP5L, NCOR2, NDUFA12, NDUFA9, NECAP1, NEDD1, NELL2, NEMP1, NEUROD4, NFE2, NFYB, NINJ2, NOC4L, NOP2, NOPCHAP1, NOS1, NPFF, NR1H4, NR2C1, NR4A1, NRIP2, NT5DC3, NTF3, NTN4, NTS, NUAK1, NUDT4, NUP107, NUP37, NXPH4, OAS1, OAS2, OAS3, OASL, OGFOD2, OLR1, OR10A7, OR10AD1, OR10P1, OR2AP1, OR6C1, OR6C2, OR6C3, OR6C4, OR6C6, OR6C65, OR6C68, OR6C70, OR6C74, OR6C75, OR6C76, OR8S1, OR9K2, ORAI1, ORMDL2, OS9, OSBPL8, OTOGL, OVCH1, P2RX4, P2RX7, PA2G4, PAH, PAN2, PARP11, PARPBP, PAWR, PCBP2, PCED1B, PDE1B, PDE3A, PDE6H, PDZRN4, PEBP1, PEX5, PFDN5, PFKM, PHB2, PHC1, PHLDA1, PIK3C2G, PIP4K2C, PITPNM2, PIWIL1, PKP2, PLA2G1B, PLBD1, PLBD2, PLCZ1, PLEKHA5, PLEKHG6, PLEKHG7, PLXNC1, PMCH, PMEL, POC1B, POC1B-GALNT4, POLR3B, POP5, POU6F1, PPFIA2, PPFIBP1, PPHLN1, PPM1H, PPP1CC, PPP1R12A, PPP1R1A, PPTC7, PRB1, PRB2, PRB3, PRB4, PRDM4, PRH1, PRH2, PRICKLE1, PRIM1, PRKAG1, PRMT8, PRPF40B, PRPH, PRR13, PRR4, PSMD9, PTGES3, PTHLH, PTMS, PTPN11, PTPN6, PTPRB, PTPRO, PTPRQ, PTPRR, PUS1, PUS7L, PWP1, PXN, PYM1, PZP, R3HDM2, RAB21, RAB35, RAB3IP, RAB5B, RACGAP1, RAD51AP1, RAD52, RAD9B, RAN, RAP1B, RAPGEF3, RARG, RASAL1, RASSF3, RASSF8, RASSF9, RBM19, RBMS2, RBP5, RDH16, RDH5, REDIC1, REP15, RERG, RERGL, RFC5, RFLNA, RFX4, RHEBL1, RHOF, RIC8B, RILPL1, RILPL2, RIMBP2, RIMKLB, RLIG1, RND1, RNF10, RNF34, RNF41, RNFT2, RPAP3, RPH3A, RPL41, RPL6, RPLP0, RPS26, RSRC2, RXYLT1, SARNP, SART3, SAXO6, SBNO1, SCAF11, SCARB1, SCN8A, SCNN1A, SCYL2, SDR9C7, SDS, SDSL, SELPLG, SENP1, SETD1B, SFSWAP, SHMT2, SINHCAF, SIRT4, SLC11A2, SLC15A4, SLC15A5, SLC16A7, SLC17A8, SLC25A3, SLC2A13, SLC2A14, SLC2A3, SLC35E3, SLC38A1, SLC38A2, SLC38A4, SLC39A5, SLC41A2, SLC48A1, SLC4A8, SLC5A8, SLC61A1, SLC6A12, SLC6A13, SLC6A15, SLCO1B1, SLCO1B3, SLCO1C1, SMAGP, SMARCC2, SMARCD1, SMUG1, SNRNP35, SNRPF, SOAT2, SOCS2, SP1, SP7, SPATS2, SPPL3, SPRING1, SPRYD3, SPRYD4, SPSB2, SRGAP1, SRRM4, SRSF9, SSH1, SSPN, STAB2, STAC3, STAT2, STAT6, STK38L, STRAP, STX2, STYK1, SUDS3, SUOX, SVOP, SYCP3, SYT1, SYT10, TAC3, TAFA2, TAMALIN, TAOK3, TAPBPL, TARBP2, TAS2R10, TAS2R13, TAS2R14, TAS2R19, TAS2R20, TAS2R30, TAS2R31, TAS2R42, TAS2R43, TAS2R46, TAS2R50, TAS2R7, TAS2R8, TAS2R9, TBC1D15, TBC1D30, TBK1, TBX3, TBX5, TCHP, TCP11L2, TCTN1, TCTN2, TDG, TEAD4, TESC, TFCP2, THAP2, TIMELESS, TM7SF3, TMBIM4, TMBIM6, TMCC3, TMED2, TMEM106C, TMEM116, TMEM117, TMEM119, TMEM120B, TMEM132B, TMEM132C, TMEM132D, TMPO, TMPRSS12, TMT1A, TMT1B, TMTC1, TMTC2, TMTC3, TNFRSF1A, TPCN1, TPH2, TPI1, TRAFD1, TRHDE, TRIAP1, TROAP, TRPV4, TSFM, TSPAN11, TSPAN19, TSPAN31, TSPAN8, TSPAN9, TUBA1A, TUBA1B, TUBA1C, TULP3, TWF1, TXNRD1, UBC, UBE2N, UBE3B, ULK1, UNC119B, UNG, UQCC6, USP15, USP30, USP44, USP5, UTP20, VAMP1, VDR, VEZT, VPS29, VPS33A, VPS37B, VSIG10, VWF, WASHC3, WASHC4, WBP11, WIF1, WNK1, WNT1, WNT10B, WNT5B, WSB2, WSCD2, XPOT, YAF2, YARS2, YEATS4, ZBTB39, ZC3H10, ZC3H11D, ZCCHC8, ZCRB1, ZDHHC17, ZFC3H1, ZNF10, ZNF140, ZNF26, ZNF268, ZNF384, ZNF385A, ZNF605, ZNF641, ZNF664, ZNF705A, ZNF740, ZNF84
